Paper: PMC9102639
Source: Rummagene, which extracts columns of genes from supplementary tables. Genes are given as human symbols even where the study used another organism, and not in the table's order.

Column: JCLA-36-e24367.nxml--Gene_name
Caption: were significantly downregulated in BALF samples of CTD‐ILD group compared to control group (Table **3**)  Mean concentration of top three upregulated and downregulated differential expressed proteinsCTD‐ILDSFTPDCADM1ACSL4SIL1WIPF1SGSH
Genes (6): SIL1, ACSL4, SFTPD, CADM1, WIPF1, SGSH
